Source: Rummagene, which extracts columns of genes from supplementary tables. Genes are given as human symbols even where the study used another organism, and not in the table's order.

Genes (16): LRRK2, RAB35, RAB8B, RAB5A, RAB5C, RAB12, RAB10, GBA1, RAB3B, RAB8A, RAB29, RAB3C, RAB43, RAB3A, RAB5B, RAB3D
Column: 13024_2025_Article_880.nxml--Targets

Genes (17): RAB10, GAPDH, RAB3A, RAB43, RAB29, RAB35, RAB8B, RAB8A, RAB5C, LRRK2, RAB5A, RAB3C, GBA1, RAB3D, RAB5B, RAB12, RAB3B
Column: 13024_2025_Article_880.nxml--Gene_name

Paper: PMC12330094
